Paper: PMC4142622
Source: Rummagene, which extracts columns of genes from supplementary tables. Genes are given as human symbols even where the study used another organism, and not in the table's order.

Column: supp_E13-04-0221v1_mc-E13-04-0221-s08.xls-Queries_for_virtual_screens-Mitotis_spindle_checkpoint
Caption: Supplemental Materials
Genes (49): APC, ATM, BBS4, BIN3, BMPR2, BRCA2, BUB1, CALM1, CALM2, CALM3, CCP110, CD27, CENPE, CENPV, CETN2, CHEK1, CHEK2, CTSH, DAXX, EPB41L5, FGF10, FMN2, HDAC6, HIF1A, ITGA2, MAD2L1, MAD2L2, MDC1, MRE11, MYH10, NLRP12, NUSAP1, PLCG1, PLK1, PSMG2, RACGAP1, RAD21, RNF8, SPAST, STX2, TAC1, TACR1, TGFB2, TNFSF14, TP53BP1, TPR, TRIP6, TTK, XRCC5

Column: supp_E13-04-0221v1_mc-E13-04-0221-s08.xls-Queries_for_virtual_screens-Unnamed_1
Caption: Supplemental Materials
Genes (49): APC, ATM, BBS4, BIN3, BMPR2, BRCA2, BUB1, CALM1, CALM2, CALM3, CD27, CENPE, CENPV, CETN2, CHEK1, CHEK2, CNTRL, CTSH, DAXX, EPB41L5, FGF10, FMN2, HDAC6, HIF1A, ITGA2, MAD2L1, MAD2L2, MDC1, MRE11, MYH10, NLRP12, NUSAP1, PLCG1, PLK1, PSMG2, RACGAP1, RAD21, RNF8, SPAST, STX2, TAC1, TACR1, TGFB2, TNFSF14, TP53BP1, TPR, TRIP6, TTK, XRCC5

Column: supp_E13-04-0221v1_mc-E13-04-0221-s09.xls-Targeted_genes_and_their_siRNAs-Gene_symbol
Caption: Supplemental Materials
Genes (97): ACIN1, AIFM1, AIFM2, AKAP8, ASH1L, ATM, AURKA, BRCA2, BRF1, CAPG, CASP4, CBX5, CDC6, CDCA5, CENPA, CEP250, CHFR, CHMP1A, CREBBP, DFFB, DNMT3B, GDF9, GINS1, GOLGA5, GSTK1, H1-7, H2AX, HAT1, HDAC1, HSF2, IFT54, IKBKG, INTS1, KAT6A, KIF22, LIG4, MCPH1, MYC, NAA10, NCAPD2, NCAPD3, NCAPG, NCAPG2, NCAPH, NCAPH2, NDC80, NEK6, NPM1, NUF2, NUSAP1, NUTF2, ODAD4, PDS5B, PJA1, PLK2, POLA1, POLR1C, POLR3C, PRDM5, PRM1, PRM2, PRM3, PRPF19, PRSS23, PSMA4, PTP4A3, RAD21, RAD50, RAD51C, RAD52, RAN, RB1, REC8, RNF2, RUVBL2, SACK1D, SBDS, SEH1L, SIAH1, SKP1, SMC1A, SMC1B, SMC2, SMC3, SMC4, STIP1, STRA8, TAF8, TAL1, TENT4A, TENT4B, TOP1, TOP2B, TSSK6, TUBA4A, UBA3, UQCRC1

Column: supp_E13-04-0221v1_mc-E13-04-0221-s09.xls-Targeted_genes_and_their_siRNAs-Ensembl_ID
Caption: Supplemental Materials
Genes (99): ACIN1, AIFM1, AIFM2, AKAP8, ASH1L, ATM, AURKA, BRCA2, BRF1, CAPG, CASP4, CBX5, CDC6, CDCA5, CDK1, CENPA, CEP250, CHFR, CHMP1A, CREBBP, DFFB, DNMT3B, GDF9, GINS1, GOLGA5, GSTK1, H1-7, H2AX, HAT1, HDAC1, HSF2, IFT54, INTS1, KAT6A, KIF22, LIG4, MCPH1, MYC, NAA10, NCAPD2, NCAPD3, NCAPG, NCAPG2, NCAPH, NCAPH2, NDC80, NEK6, NPM1, NUF2, NUSAP1, NUTF2, ODAD4, PDS5B, PJA1, PLK2, POLA1, POLR1C, POLR3C, PRDM5, PRM1, PRM2, PRM3, PRPF19, PRSS23, PSMA4, PTP4A3, RAD21, RAD50, RAD51C, RAD52, RAN, RB1, REC8, RNF2, RUVBL2, SACK1D, SBDS, SEH1L, SELENOF, SIAH1, SKP1, SMC1A, SMC1B, SMC2, SMC3, SMC4, STIP1, STRA8, TAF8, TAL1, TENT4A, TENT4B, TOP1, TOP2A, TOP2B, TSSK6, TUBA4A, UBA3, UQCRC1
